Paper: PMC3651616
Gene lists read by software from the paper's tables and supplementary files (Rummagene). Names were converted to human gene symbols, whatever the organism studied; row order is not kept.

Column: v2.xml-Table_2-Gene
Genes (6): AMER1 CA2 CLCN7 CTSK IKBKG TCIRG1

Column: v2.xml-Table_3-Gene
Genes (5): ANKH LRP4 LRP5 SOST TBXAS1
